Source: Rummagene, which extracts columns of genes from supplementary tables. Genes are given as human symbols even where the study used another organism, and not in the table's order.

Genes (118): SLTM, AQP10, POTEE, TMEM51, HERC2, TMEM140, PSMG2, CYB561, TIFA, ANXA3, PASK, CDK11B, RBL2, LRRN3, NPRL2, CEACAM1, ART5, STK4, NHERF1, SIGLEC5, TMEM160, ANKRD22, SEPTIN4, PAIP1, XK, MYOF, HLA-DOB, TRAPPC1, MED19, INTS4, MSRB2, ADORA3, NR2C2, F5, SORBS3, LAT, EHMT1, TNFRSF25, CA5B, SLC22A4, HCAR3, ADM, ESYT1, VAMP5, ABLIM1, ECSIT, P2RY14, ASB9, DUSP2, USP11, SAPCD1, MOAP1, STS, RPS4Y1, MARCO, LIMK2, CD2AP, FCMR, RASSF1, CACNA1A, OLFM4, CTSH, NELL2, PSTPIP2, DUSP3, DYSF, CHD7, LGR4, RPS6KA2, TUT4, MTHFD2, BANK1, SERPINA10, KREMEN1, DHRS9, BMP7, AZGP1, TLE5, TNFRSF10D, GJA4, HPSE, FBXO6, ABCF1, EFNB3, ATOSA, LHFPL2, RNF144A, BMX, PABPC5, KIF17, PRKCH, PRPF39, LACRT, SYT1, MTFMT, AGFG1, TSPO, EPHA4, GK, GYG1, UGP2, DAB1, SMARCD3, DEFA4, SKAP1, CALHM6, MCM2, EEIG1, SIPA1L2, APBA1, HLA-DOA, SLC26A8, RELN, SORT1, OSBPL3, SPCS2, LMAN1, ITPKB
Column: 12911_2024_Article_2668.nxml-Table_4-Features_genes_name

Genes (117): UBE2L6, HMGB1, NOD2, PSMA4, NPM1, GBP5, IFIT2, HP, CDC42, CXCR5, IFIT1, CAMP, TLR5, BLK, IFI44L, CYBB, CD36, SRSF5, STAT3, S1PR1, SUMO2, CASP1, GBP2, CDH5, IFIT3, IL15, RTP4, LSM7, BATF2, RBBP7, STAU1, MATR3, POLR2G, EPSTI1, CLEC4D, IL18RAP, NAIP, PPP1CA, TNFSF13B, LMNB1, NXF1, GPR183, AIM2, NAA38, RRP9, HIF1A, CD2, IL23A, NMI, SAMD9L, MMP9, CD96, NFKB1, ANGPT1, PRKCQ, OSM, ITGA2B, PPP2R1A, PARP9, MCEMP1, BMI1, PLSCR1, CDC40, GNL2, PSME3, IL1B, S100A12, PABPN1, HNRNPD, ANAPC1, NAT10, JAK2, CARD16, GPR84, CD274, IL7R, NUDCD1, TNFAIP6, LRP6, USP39, HNRNPM, LSM1, IFITM3, GZMK, GOT2, TNFSF10, NOP2, KLRG1, LYAR, VAMP8, LRRK2, IFIH1, WARS1, SERPING1, RBBP4, MAPK14, C1QB, RAP1B, SMARCB1, H2BC21, S100A8, LSM3, NLRC4, TRIM22, GBP1, DHX16, IFI27, FCRLA, LAP3, MYL9, IRAK3, GBP4, STAT1, RSAD2, DDX1, IL2, RSL24D1
Column: 12911_2024_Article_2668.nxml-Table_4-Features_genes_name_1

Paper: PMC11523813
